Paper: PMC8474794
Source: Rummagene, which extracts columns of genes from supplementary tables. Genes are given as human symbols even where the study used another organism, and not in the table's order.

Column: 13058_2021_1470_MOESM5_ESM.xlsx-Pregnant_vs_Control_RP_5pcpval-ILMN_GENE
Caption: vimentin (Vim)), S100a4), myo-fibroblast and myoepithelial cells (smooth muscle actin (Acta2)), myoepithelium (keratin (Krt) **5**  Additional file 5: Table S2. All 897 probes with differential abundance in pregnancy-associated fibroblasts (p-value < 0.05) as identified by RankP software analysis [18]. Probes have been ranked by decreasing fold-change
Genes (644): CWC27, WFDC2, HSDL1, ALX4, AHNAK, RPL22L1, HEXIM1, SYNCRIP, GLYAT, GAS6, TPST1, PDE4D, DCTN1, GOSR2, FOLR2, EDC4, DHH, PRKCA, SFRP1, VEGFD, PCMTD2, NELFE, SULT1A1, MOB1B, FBXO2, MFAP2, SELENOW, WIPI1, ADAM23, TRIM28, NRF1, ABHD5, DPH5, TMEM40, UCHL5, NLRP3, NSMCE4A, FNBP1L, CYP27A1, TAMALIN, UBQLN4, CCN5, GALNT15, SETD1A, YKT6, TAOK1, IL1RAP, TGFBI, TREX1, KLHL2, GJC2, PODN, MGAM, PPARD, NEK6, ATF7IP, FZD5, RNF135, MIF4GD, TRIM59, CLEC11A, FBXO24, ECHS1, GCNT2, HSD3B7, NFKBID, RGS4, RALA, CHCHD6, CDH1, HSPA1A, TBXAS1, IL17RC, TYROBP, PLEKHG2, FAM117B, MYH4, NGFR, PDE6D, ASCC2, CCN4, CLDN5, LMO4, VPS35, CNN2, SYNPO, PSENEN, CBFB, FKBP10, PLXNB2, AGAP3, EVC2, ARFGAP2, TNFSF13B, ASB4, ERMP1, CNOT10, DDHD2, RRN3, EMC3, ADCY6, PTPDC1, ZNF219, NEO1, MRPL57, FBXO10, ITGA2B, ACO2, LYVE1, EDEM2, PPP4R1, CPNE8, MCM5, FGF10, CREM, MGST1, ELOVL1, SDC4, APBB2, ORAI1, TAF4, TBL2, PPM1L, ITGA9, PPL, THY1, NPTX2, GPC1, GSTT1, GALM, ZCCHC8, MFHAS1, MPV17, PAIP2B, LRP11, CRABP2, MYO1B, PSMC1, PRSS23, ACOT7, C1QC, NHLRC1, PHLDB1, EXO5, PIN4, HNRNPA0, SNURF, C7, NOL8, DHRS7B, EIF4G1, BLMH, MRM3, SLC2A8, FMNL2, BLOC1S5, PLOD2, CYB5R3, NFKB1, CELF2, TMEM132E, SRPRB, PTK2, PSMB1, RDH11, NHSL1, ATP2A3, ZSWIM4, MDM2, CD320, WDR45B, TAF7, UBTF, TSPAN6, NUDCD2, PSMC2, GSN, ATP8B1, SCT, PPP2R5D, LRRN2, SEC24A, SGF29, BACH1, SLC9A8, RSRC1, UBTD1, ATP2A1, NHERF2, RARRES2, RBM42, COPS6, TNC, HMGCL, TTN, ANP32E, SUPT5H, ARAP3, MCC, ITPA, ALG5, DNAJC10, ERF, PLAC8, RTN1, MRPL1, DRG1, SRD5A3, COL13A1, COL5A2, SNRNP70, ATF3, PLEKHM1, NAGA, PSIP1, HDLBP, RPL6, SORT1, IGFBP3, PORCN, AIP, DENND5B, MRPL48, MIA2, NHERF1, ASXL1, TRAM2, ATP1A2, SHE, SRR, TMEM25, PDIA4, YPEL3, MLLT11, BRD2, ALKBH3, CDR2L, GPX1, HNRNPH2, SMYD2, MDK, MRPS24, RPL17, TMEM168, HOMER1, PSMD7, LSM12, RAB15, FBN1, GLT8D2, SLC1A1, CDKN1C, CMAS, FAF2, MOCOS, SH3KBP1, NAP1L1, CAVIN1, ENPP1, EIF2B3, RGS12, CFL1, IRF7, DCTN3, SLK, TCN1, PGP, UTRN, MLXIP, COPS8, COL20A1, BAG4, UACA, RASGRP4, ODF2, SLC7A7, CWC25, GATC, CDC42EP2, SLITRK1, EID1, HYI, VCAN, PTBP3, DNAJA1, ACTN1, PRR18, AMZ2, CRLS1, STC1, PCDHGB7, CERS6, TCIRG1, RYBP, NDUFA6, CTSC, DDIT4, DMAC2, GSTT2, ARL4A, REXO2, INMT, P3H3, STK25, FNTA, FPR2, SLC75A1, ENPP6, THBS1, UBE2T, TMEM43, CEBPB, MED23, MTERF1, RSRC2, EGLN1, MFAP5, NXF1, TMEM160, TIPIN, MUSTN1, ROBO1, LY6K, ULK2, NICN1, PTGR3, SLC49A3, GAS2, ST6GALNAC6, AVPR1A, PKMYT1, ANKRD28, USH2A, CAMK1D, GGT5, NR2C2AP, SMARCE1, NLN, TATDN2, FAM110B, FN1, WDR43, BECN1, OTUD3, BCO2, POU2F1, DUSP10, ANKRD46, RNF4, MIF, CTNNAL1, CDH11, SLC45A4, RCN1, LTBP1, VPS29, SPINT1, IL15RA, INSIG1, ARMC6, BDH1, ERLIN2, ADAMTS18, AKT3, RBM15, DUSP12, SLC35B3, ACKR3, RRM2, PRDX2, STARD13, HECTD2, USP18, NOTCH2, TNS1, CHST1, IFT20, RPF1, USP14, MLXIPL, BFAR, TMEM161B, HELB, RNF19B, RPAP1, S100A4, GPX8, HTRA3, TMEM126A, PLEKHM3, TDRD7, CALR, KANK1, SURF6, TCEA3, YPEL5, ANGPT2, SEC61B, ECE2, SMPDL3A, GPM6A, C2CD2L, C3AR1, TPRG1L, GNAI2, GFRA2, CACNA1G, NOX4, TRIP6, NAA35, H2BC21, COL18A1, EPHB2, CLPP, EVL, COPZ2, MTHFD2, LIG1, COL4A3, ARFGAP1, SAMD8, CALU, KLHL17, NDUFC2, MRPL38, TRA2A, ANKRD11, TNIP2, SNX14, BRPF1, COG6, SRRT, DGUOK, ID1, RBMS3, JAG1, TSPO, MFSD2A, SLC2A13, JOSD1, TNIP1, ARHGAP35, ACSS2, AGGF1, RAB11FIP2, TTYH2, ZNF276, PPM1D, GSTA3, ADAM10, PIP4K2A, NDRG2, ARRB2, BTF3, GAPVD1, USP1, WARS1, GRPEL1, ATP13A1, ILK, R3HDM1, PSD3, GPNMB, ZFP41, GRIA1, ABHD11, TM9SF4, MMP3, KCNK5, TSPAN17, VPS33B, MME, FDXR, SLIT2, H2AC13, TSC2, DNAJB6, IRF1, ADARB1, MMD, ASH2L, KHK, PRPF3, CYTIP, CLK4, TBX15, COL3A1, MXD4, TMED4, IRF8, KCTD12, IGSF3, YRDC, FOXP3, SNTB2, CYFIP1, BCL6, MDM4, F10, GSTP1, IGF1, NOP14, ENTPD5, CHRNB1, BMP8A, CYTH3, NR1H3, ST3GAL5, PTN, TLR5, SPOCK2, PTPRC, BCL2L2, SLC24A1, MRC1, RPS5, NUDT9, USP36, POFUT3, CENPL, UBAP1, FLT3, MAK16, TIMP1, CALD1, RPS16, TMEM150A, ACD, PSMC3, PPP1R3C, CMYA5, TNFRSF21, S100G, FGF21, H3C6, EIF3H, SRP9, COX7A2L, RCL1, MID2, ZHX2, NMT2, TSC22D3, PSME4, ARL3, GATAD1, RAB27A, SS18, TAC1, AQP7, ZSWIM3, THYN1, DMWD, SLC40A1, PSMB7, SOX7, TNFRSF1B, SON, IMP3, PPP1R10, GABARAPL2, SNRPB, EIF5B, ITGAV, LBH, AQR, TADA3, GMCL1, YIF1A, NOSIP, CDC42EP4, SLC23A3, SETD3, FLAD1, DENND5A, XPR1, RBBP4, LAS1L, YTHDF3, NSUN5, CXCL13, FURIN, EXOSC6, MLKL, ILDR1, KMT2C, ADH1A, CD44, CMPK1, DERL2, ANAPC11, TRIO, IPO9, LMX1A, OMD, CHST2, GALNT11, ATR, MRPS7, GNA11, TAF9, POLDIP2, FADS1, DHDH, SUCLG2, NAB1, POLR3H, PLD3, UBIAD1, GPX3, GRIA3, H2AC7, GLB1L, HEATR1, CYP1B1, CBX3, SEMA6D, POSTN, RNF10, EDNRA, BCAT1, PIGK, ADAM12, VTN, PEX6, DYNC1H1, KCNN1, DDX51, AKAP12, RET, EBF3, ADAMTS12, RRP9, NR2F6, ERCC5, OGT, IQSEC2, CHAC1, AMPD1, SYP, ELMO2, ACBD4, UBA5, ANKS6
